Source: Rummagene, which extracts columns of genes from supplementary tables. Genes are given as human symbols even where the study used another organism, and not in the table's order.

Genes (16): ACTB B2M GAPDH GUSB HMBS HPRT1 HSP90AB1 PPIA RAD50 RPL13A RPS18 SDHA SF3A1 TBP UBC YWHAZ
Column: 41598_2021_89657_MOESM4_ESM.docx-0-Unnamed_0; 41598_2021_Article_89657.nxml--Gene; 41598_2021_Article_89657.nxml--Candidate_RGs; 41598_2021_89657_MOESM2_ESM.docx-0-Reference_gene
Caption: compared between the Microsoft Excel plug-in and R version of NormFinder (see Supplementary Table **S4**)  Supplementary Table S4

Genes (10): ACTB GAPDH HPRT1 HSP90AB1 PPIA RPL13A RPS18 SDHA UBC YWHAZ
Column: 41598_2021_89657_MOESM3_ESM.docx-0-Reference_Gene
Caption: Supplementary Table S3

Genes (10): ACTB B2M GAPDH HSP90AB1 PPIA RPL13A RPS18 SDHA UBC YWHAZ
Column: 41598_2021_89657_MOESM3_ESM.docx-0-Co-regulated_RG_in_top_150; 41598_2021_89657_MOESM2_ESM.docx-0-Co-regulated_RG_in_top_150
Caption: Supplementary Table S3

Genes (55): ACTB ACTR3 ATP5F1B ATP5PB B2M CALM2 CANX CASC3 CHCHD1 CTBP1 CYC1 EEF1A2 EIF4A2 EIF6 GAPDH GUSB H2AZ1 HMBS HPRT1 IPO8 LMNB1 MDM4 MRPL12 MRPL19 MRPL39 MTG1 NDFIP1 PGK1 PMM1 POLR2A PPIA PSMC4 PUM1 RAD50 RP2 RPL13A RPL15 RPL37A RPL4 RPLP0 RPS15 RPS18 RPS23 RPS8 RPS9 SDHA SF3A1 SUZ12 TBP TFRC TUBB2B UBC UXT YWHAZ ZBTB35
Column: 41598_2021_89657_MOESM1_ESM.docx-0-Candidate_genes
Caption: Candidate genes were selected based on an extensive review of the literature (Supplementary Table **S1**)  Supplementary Table S1

Genes (6): ACTB GAPDH GUSB HMBS PPIA RPL13A
Column: 41598_2021_Article_89657.nxml--Gene1
Caption: by the box-and-whiskers analysis, geNorm, NormFinder, RefFinder, and BestKeeper have been summarized in Table **5**  Compilation of rankings of candidate RGs by all statistical tools and algorithmsExcel plug-inGUSBHMBSTBPRPL13AACTBSDHAPPIAGAPDHYWHAZHSP90AB1RPS18UBCSF3A1RAD50B2MHPRT1

Genes (8): GUSB HMBS PPIA RPL13A SDHA SF3A1 TBP YWHAZ
Column: 41598_2021_Article_89657.nxml--Gene2

Paper: PMC8119449
